Gene lists read by software from the paper's tables and supplementary files (Rummagene). Names were converted to human gene symbols, whatever the organism studied; row order is not kept.

Genes (165): FOSL1 JUN MED7 NANOG ATF1 ECSIT EGR1 STAT3 UXT TEAD1 HDAC6 KMT2A ATF7 CITED2 AHR CREBBP FOS ETS2 PPRC1 TP63 E2F6 NR1H2 RARA TCF3 FOXO3 TP53 PPARG HOXA10 ID3 CBX3 RB1 CEBPB EP300 ELF4 E2F1 NOTCH3 GPBP1 TCF7L2 MXI1 KIDINS220 WWTR1 FOXO1 MEF2C FOXL2 CLOCK YY1 SP3 TAF4B MEF2D RELA KLF4 NFYB SMARCE1 SMAD4 FOXM1 RARG ELK4 NKX6-1 CCND1 HMGN1 MITF HTT THRB POU4F3 WT1 FOSL2 EGR3 E2F2 FUBP1 LYL1 POU2F2 NFKB1 HIF1A TP73 MYBL2 COPS5 ELK1 TBX3 REL HNF1A POU3F4 PPARA ZFP36 MEF2A MYC CDX1 YAP1 AR TCF7L1 HDAC1 ELK3 ARNT TAL1 ATF6 CTNNB1 NFATC2 CREB3L3 DBP FOXA2 CDKN2A HDAC9 GTF2B PAX7 KDM5B SP1 BRCA1 HDAC4 NR5A2 ID2 PA2G4 NCOA6 SMAD3 SMAD7 MDM2 SPEN STAT6 NFATC3 NFE2L2 TBP LMX1B PDX1 RBL1 URI1 HOXB3 RNF2 HNF4A NKX3-1 CREM ATF2 ILF2 CDX2 SMARCA2 SMARCB1 RBCK1 NR1H3 NUPR1 HINFP STAT1 HDAC5 E2F4 E2F3 NR0B2 ESR1 SMARCA4 MYB JUND ATF3 TAF4 NR1I2 STAT5A KDM4A SRF MEN1 MAX MED21 SQSTM1 LMX1A NR3C1 RUVBL1 ATF4 CEBPA ESR2 HLX YBX1 CREB1
Column: NIHMS937389-supplement-6.xlsx-Upstream_regulators-Table_S5B_Upstream_regulators_of_differentially_expressed_genes_in_aged_obese_mice
Caption: determined upstream regulators of obesity-related DEGs from aged mice using Ingenuity upstream regulator analysis (**Table S5B**)

Paper: PMC5793878
